Paper: PMC6266275
Gene lists read by software from the paper's tables and supplementary files (Rummagene). Names were converted to human gene symbols, whatever the organism studied; row order is not kept.

Column: toxins-10-00464.nxml--Gene
Caption: the development of the respective probe sets on the Affymetrics GeneChip® Porcine Genome Array (**Table 4**)  Used primer pairs18Sbeta-actinTXNIPPHBSLC7A11MCT1COX5BSGLT-1GLUT1
Genes (6): COX5B, PHB1, SLC2A1, SLC5A1, SLC7A11, TXNIP
